Source: Rummagene, which extracts columns of genes from supplementary tables. Genes are given as human symbols even where the study used another organism, and not in the table's order.

Genes (980): AASS, ABCF1, ACTR1A, ACYP1, ADAMTS15, ADISSP, AFDN, AFG3L2, AGO1, AHCTF1, AKR7A2, ALDH7A1, ANAPC11, ANKRD49, ANLN, AP1M1, AP1S2, AP3M2, APEH, APLP1, APLP2, AQR, AR, ARGLU1, ARHGAP11A, ARHGAP33, ARHGAP35, ARHGEF26, ARL2, ARL6IP6, ARMC1, ARRDC3, ASF1B, ASPM, ASRGL1, ATAD2, ATAD5, ATF4, ATG4C, ATP11A, ATP5MC2, ATP5MJ, ATP6V0E2, ATXN7L3B, AUNIP, AURKA, AURKB, B3GNT5, BAZ1B, BBS7, BCL2L12, BCLAF1, BIRC5, BLM, BLMH, BNC2, BRCA1, BRCA2, BRD2, BRD4, BRD8, BRD9, BRICD5, BTG3, BUB1, BUB1B, BUB3, C18orf54, C19orf25, C1orf35, C21orf58, C4orf46, C6orf52, CABIN1, CABLES2, CACTIN, CADM1, CALM3, CAMLG, CAMSAP1, CANT1, CAPN2, CARHSP1, CASP2, CASP8AP2, CBX5, CBY1, CCAR1, CCDC14, CCDC150, CCDC167, CCDC18, CCDC34, CCDC66, CCDC77, CCDC82, CCNA2, CCNB1, CCNB2, CCND3, CCNE1, CCNE2, CCNF, CCNG1, CCNI, CCNL1, CCP110, CCT8, CD320, CD44, CD59, CD63, CD82, CDC20, CDC25B, CDC25C, CDC45, CDC5L, CDC6, CDC7, CDCA2, CDCA3, CDCA4, CDCA5, CDCA7, CDCA7L, CDCA8, CDK1, CDK10, CDK2, CDK8, CDKN3, CDPF1, CDT1, CEND1, CENPE, CENPF, CENPH, CENPK, CENPM, CENPN, CENPO, CENPQ, CENPU, CENPX, CEP128, CEP15, CEP152, CEP19, CEP192, CEP250, CEP295, CEP55, CEP57, CEP57L1, CEP78, CEP85, CETN3, CFAP36, CFDP1, CFL1, CHAF1A, CHAF1B, CHAMP1, CHD7, CHEK1, CHERP, CHKA, CHTF18, CIP2A, CIT, CKAP2, CKAP2L, CKAP5, CKS1B, CLK1, CLK2, CLSPN, CMSS1, CMTM8, CMTR2, CNFN, CNNM3, CNOT1, CNOT11, CNOT7, CNTLN, CNTRL, COL18A1, COMMD4, COX7C, CPAP, CPNE3, CPSF6, CREBZF, CRNKL1, CRYZL1, CS, CSE1L, CSKMT, CSPP1, CTDSPL2, CTNNBL1, CTPS1, DAG1, DARS1, DARS2, DAZAP1, DCAF7, DCTN2, DCTN3, DCTPP1, DCXR, DDX11, DDX18, DDX23, DDX39A, DDX46, DDX49, DDX50, DDX55, DELE1, DEPDC1, DEPDC5, DGCR8, DHFR, DHODH, DHX15, DHX30, DHX9, DIAPH3, DIP2A, DLGAP5, DMAC2, DMXL2, DNAJB1, DNAJC11, DNAJC9, DNMT1, DONSON, DPM2, DRAP1, DRG1, DSN1, DTL, DTYMK, DUSP6, DUT, DYNLL2, DZIP3, E2F1, E2F2, EBLN2, EDRF1, EEF1D, EGR1, EID1, EIF2B2, EIF4A1, ELAC2, ELOF1, ELOVL4, ELOVL5, ELP6, EMC8, EME1, EMSY, ENSA, ENY2, EP400, EPB41L5, EPM2AIP1, EPOP, ERCC6L2, ERP29, ESCO2, ETV4, ETV5, EWSR1, EXO1, EXOSC2, EXOSC8, EZH2, FAM111B, FAM133B, FAM234A, FANCA, FANCB, FANCD2, FANCG, FANCI, FANCL, FANCM, FARP2, FARSB, FBF1, FBL, FBXL18, FBXO31, FBXO5, FEN1, FGFR1, FGFR4, FIGNL1, FIRRM, FKBP4, FKBP5, FOCAD, FOXM1, FOXO3, FOXRED2, FRG1, FUBP1, FUS, G2E3, G3BP1, GAPDH, GAS2L3, GATM, GBA2, GDF11, GEMIN4, GEN1, GFOD2, GINS1, GINS2, GINS3, GINS4, GLE1, GLMN, GMNN, GMPS, GOLM1, GPAT4, GPATCH2L, GPATCH8, GPD1L, GPM6B, GPRASP1, GPRASP2, GPS2, GRK6, GTF3C4, GTPBP3, GTSE1, GUSB, GXYLT1, H2AZ1, H2AZ2, H2BC5, HACD3, HARS1, HAUS3, HAUS6, HAUS7, HAUS8, HCFC1R1, HDAC1, HDAC3, HDHD2, HELLS, HIC2, HIP1, HJURP, HLTF, HMGA1, HMGB1, HMGB2, HMGXB4, HMMR, HNRNPA1, HNRNPA2B1, HNRNPC, HNRNPH1, HNRNPL, HNRNPM, HNRNPR, HPCAL1, HPRT1, HPS3, HSP90AA1, HSP90AB1, HSPA4L, HSPD1, ID4, IER5, IFNAR2, IFT56, ILF3, ILRUN, IMMT, INCENP, ING1, ING5, INPP4A, INTS8, IPO9, IQGAP3, ISCA2, ITFG2, ITGA10, ITGA7, JPT2, KANSL3, KAT14, KAT6A, KAT7, KIAA0586, KIAA1958, KIF11, KIF14, KIF15, KIF18A, KIF20B, KIF22, KIF23, KIF4A, KIF5C, KLHDC4, KMT5C, KNL1, KNSTRN, KNTC1, KPNA2, KPNB1, KRABD4, LAS1L, LBR, LDHB, LIG1, LMNB2, LONP2, LRPAP1, LRRC20, LRRCC1, LSG1, LSM3, LSM5, LSM6, LSM8, LSP1, LUC7L, LUC7L2, LUC7L3, LYRM9, MACROH2A1, MAD2L1, MAP2K3, MAP3K14, MAP3K5, MAPK8IP1, MAPT, MCM10, MCM3, MCM4, MCM5, MCM6, MCM7, MCM8, MDC1, MEA1, MED1, MED31, MED6, MELK, MESD, METAP1, MFAP1, MGME1, MGMT, MIS18BP1, MKI67, MMS22L, MNAT1, MNS1, MPHOSPH9, MPP1, MRE11, MRNIP, MRPL11, MRPL24, MRPL57, MRPS21, MSH2, MSH3, MSH6, MT1A, MT1E, MT1M, MT2A, MTBP, MTF2, MTFP1, MTHFD1, MXD3, MYBL2, MYCBP, MYH10, MYO19, NAA16, NAE1, NASP, NAV2, NCAPD2, NCAPD3, NCAPG, NCAPG2, NCAPH, NCBP1, NCOA1, NDC1, NDC80, NDUFA2, NDUFA6, NEIL3, NEK2, NEK4, NEK9, NELFB, NEMP1, NET1, NETO2, NFIB, NGFR, NHERF1, NHP2, NIF3L1, NLGN2, NMD3, NONO, NOP58, NPAT, NPM1, NPRL2, NPTX2, NRDE2, NRGN, NRM, NSD2, NSL1, NSMCE4A, NUCKS1, NUCLEOLIN, NUDC, NUDCD3, NUDT1, NUDT10, NUDT11, NUDT12, NUDT21, NUDT6, NUF2, NUP107, NUP133, NUP188, NUP58, NUSAP1, NXF1, NXN, OBI1, ODC1, ODF2, OGA, OIP5, OLA1, ORC3, ORC4, ORC6, OSBPL6, OSGEPL1, OTUD3, OTUD6B, PA2G4, PABIR3, PAG1, PAICS, PANK2, PAQR8, PARN, PARP1, PARP2, PARP6, PAXBP1, PBK, PBRM1, PCBP3, PCF11, PCLAF, PCM1, PCNA, PCNT, PCYOX1L, PDCD7, PDE7A, PDK3, PDS5B, PDZD8, PES1, PEX1, PEX11B, PGK1, PGP, PHACTR4, PHC2, PHF19, PHF3, PHF6, PHIP, PIAS3, PIF1, PIGM, PIGX, PIH1D1, PIK3C3, PIK3R3, PILRB, PINLYP, PKMYT1, PKNOX2, PLA2G15, PLEKHH2, PLK1, PLRG1, PMAIP1, PNISR, PNKP, POC1A, POLA1, POLD1, POLE, POLE3, POLG, POLQ, POLR1E, POLR2D, POLR2H, POLR2L, POLR3A, POMGNT2, POMK, POP7, PPDPF, PPM1G, PPP1CC, PPP1R8, PPP2R5D, PPP6R3, PQBP1, PRC1, PRELID3B, PREP, PRIM1, PRKACA, PRKAR2B, PRKDC, PROSER3, PRPF38A, PRPF38B, PRPF40A, PRPS2, PRPSAP1, PRR11, PRTG, PSIP1, PSMC3IP, PSMC5, PSRC1, PTBP2, PTCD3, PTGES3, PTPN18, PTPRU, PTTG1, PUS3, PYGO2, QSOX2, R3HCC1, R3HCC1L, RAB11B, RAB40C, RAD21, RAD51, RAD54L, RAD9A, RAE1, RANGRF, RBBP7, RBIS, RBL1, RBM10, RBM22, RBM26, RBM4, RBM41, RBM48, RBM6, RBM8A, RBMX, RCCD1, RDH5, RECQL4, REEP3, REEP4, RFC1, RFC2, RFC3, RFC4, RFC5, RHBDF1, RHNO1, RIF1, RMI2, RMND1, RNASEH2A, RNASEH2C, RNF144A, RNF168, RNF20, RNF26, RPA1, RPA3, RPF1, RPL22L1, RPLP1, RPS26, RRM1, RRM2, RRP1B, RRP36, RSRC1, RSRC2, RTF1, RTL8A, RUMY4, RUVBL2, SAAL1, SAE1, SAPCD2, SARM1, SASS6, SBNO1, SEMA4F, SEPTIN1, SESTD1, SETD5, SF3B3, SFMBT1, SFPQ, SFSWAP, SGO1, SGO2, SH2B3, SH3GL1, SHCBP1, SIGMAR1, SIVA1, SIX1, SKA1, SKA2, SKA3, SLC12A2, SLC20A1, SLC25A29, SLC25A44, SLC25A5, SLC26A6, SLC2A8, SLC30A3, SLC7A6OS, SLF1, SLF2, SMAD5, SMARCE1, SMC1A, SMC2, SMC3, SMC4, SMCHD1, SMG1, SMIM3, SNED1, SNRNP200, SNRNP25, SNRNP48, SNRPA, SNRPD1, SNRPE, SNW1, SNX1, SOD1, SOX13, SP4, SPA17, SPAG5, SPC24, SPC25, SPECC1L, SPIN1, SPRY4, SPSB4, SRFBP1, SRRM1, SRRM2, SRRT, SRSF10, SRSF3, SSRP1, STARD9, STK35, STK4, STMN1, STMN3, STRADB, STX17, SUGP2, SUMO2, SUN1, SUPT16H, SUV39H1, SUZ12, SVIP, SYNE2, TACC3, TADA2A, TAF15, TAF2, TAF4, TAF7, TATDN2, TBC1D16, TBCD, TCERG1, TCF12, TCF19, TCF25, TCOF1, TCP1, TFAM, TFDP1, TFPI, TGOLN2, THEM6, THOC2, THOP1, TIA1, TICRR, TIMELESS, TIMM21, TIPE1, TK1, TMEFF2, TMEM131L, TMEM177, TMEM179, TMEM39B, TMEM41A, TMEM51, TMPO, TMSB15A, TMT1B, TNFSF13B, TOP2A, TOP3A, TOPBP1, TOR1AIP2, TPGS2, TPI1, TPP2, TPR, TPRKB, TPX2, TRA2B, TRAF2, TRAIP, TRAP1, TRIM24, TRIM28, TRIM33, TRIM4, TRIM66, TRIM68, TRMT10A, TROAP, TSEN54, TSPAN5, TTC14, TTC19, TTC21B, TTF1, TTF2, TTI1, TTK, TTLL5, TUBB4B, TUBG1, TUBGCP3, TYMS, TYW2, U2SURP, UBB, UBE2C, UBE2I, UBE2O, UBE2T, UBE2V2, UBE3C, UBR7, UFD1, UHRF2, UNC45A, UNG, UPF3B, UQCC3, USP1, USP10, USP11, USP28, USP31, USP37, UTP18, VDAC3, VHL, VPS35, VPS4A, VRK1, WASHC1, WBP11, WDCP, WDFY2, WDHD1, WDR54, WDR62, WDR73, WDR76, WDR82, WNK3, WRN, WWC3, XPO7, XRCC1, XRCC2, XRCC3, XRCC5, XRN2, XTBD1, YEATS2, YEATS4, YLPM1, YPEL1, ZBTB44, ZC3H6, ZCCHC2, ZDHHC14, ZGRF1, ZKSCAN2, ZMYND19, ZNF14, ZNF141, ZNF175, ZNF195, ZNF22, ZNF26, ZNF274, ZNF292, ZNF300, ZNF318, ZNF326, ZNF354C, ZNF43, ZNF445, ZNF518A, ZNF519, ZNF562, ZNF638, ZNF721, ZNF730, ZNF791, ZNF92, ZWILCH, ZWINT
Column: jci-134-163648-s102.xlsx-Up_with_NAM-ENSEMBL

Genes (982): AASS, ABCF1, ACTR1A, ACYP1, ADAMTS15, ADISSP, AFDN, AFG3L2, AGO1, AHCTF1, AKR7A2, ALDH7A1, ANAPC11, ANKRD49, ANLN, AP1M1, AP1S2, AP3M2, APEH, APLP1, APLP2, AQR, AR, ARGLU1, ARHGAP11A, ARHGAP33, ARHGAP35, ARHGEF26, ARL2, ARL6IP6, ARMC1, ARMCX5-GPRASP2, ARRDC3, ASF1B, ASPM, ASRGL1, ATAD2, ATAD5, ATF4, ATG4C, ATP11A, ATP5MC2, ATP5MJ, ATP6V0E2, ATXN7L3B, AUNIP, AURKA, AURKB, B3GNT5, BAZ1B, BBS7, BCL2L12, BCLAF1, BIRC5, BLM, BLMH, BNC2, BRCA1, BRCA2, BRD2, BRD4, BRD8, BRD9, BRICD5, BTG3, BUB1, BUB1B, BUB3, C18orf54, C19orf25, C1orf35, C21orf58, C4orf46, C6orf52, CABIN1, CABLES2, CACTIN, CADM1, CALM3, CAMLG, CAMSAP1, CANT1, CAPN2, CARHSP1, CASP2, CASP8AP2, CBX5, CBY1, CCAR1, CCDC14, CCDC150, CCDC167, CCDC18, CCDC34, CCDC66, CCDC77, CCDC82, CCNA2, CCNB1, CCNB2, CCND3, CCNE1, CCNE2, CCNF, CCNG1, CCNI, CCNL1, CCP110, CCT8, CD320, CD44, CD59, CD63, CD82, CDC20, CDC25B, CDC25C, CDC45, CDC5L, CDC6, CDC7, CDCA2, CDCA3, CDCA4, CDCA5, CDCA7, CDCA7L, CDCA8, CDK1, CDK10, CDK2, CDK8, CDKN3, CDPF1, CDT1, CEND1, CENPE, CENPF, CENPH, CENPK, CENPM, CENPN, CENPO, CENPQ, CENPU, CENPX, CEP128, CEP15, CEP152, CEP19, CEP192, CEP250, CEP295, CEP55, CEP57, CEP57L1, CEP78, CEP85, CETN3, CFAP36, CFDP1, CFL1, CHAF1A, CHAF1B, CHAMP1, CHD7, CHEK1, CHERP, CHKA, CHTF18, CIP2A, CIT, CKAP2, CKAP2L, CKAP5, CKS1B, CLK1, CLK2, CLSPN, CMSS1, CMTM8, CMTR2, CNFN, CNNM3, CNOT1, CNOT11, CNOT7, CNTLN, CNTRL, COL18A1, COMMD4, COX7C, CPAP, CPNE3, CPSF6, CREBZF, CRNKL1, CRYZL1, CS, CSE1L, CSKMT, CSPP1, CTDSPL2, CTNNBL1, CTPS1, DAG1, DARS1, DARS2, DAZAP1, DCAF7, DCTN2, DCTN3, DCTPP1, DCXR, DDX11, DDX18, DDX23, DDX39A, DDX46, DDX49, DDX50, DDX55, DELE1, DEPDC1, DEPDC5, DGCR8, DHFR, DHODH, DHX15, DHX30, DHX9, DIAPH3, DIP2A, DLGAP5, DMAC2, DMXL2, DNAJB1, DNAJC11, DNAJC9, DNMT1, DONSON, DPM2, DRAP1, DRG1, DSN1, DTL, DTYMK, DUSP6, DUT, DYNLL2, DZIP3, E2F1, E2F2, EBLN2, EDRF1, EEF1D, EGR1, EID1, EIF2B2, EIF4A1, ELAC2, ELOF1, ELOVL4, ELOVL5, ELP6, EMC8, EME1, EMSY, ENSA, ENY2, EP400, EPB41L5, EPM2AIP1, EPOP, ERCC6L2, ERP29, ESCO2, ETV4, ETV5, EWSR1, EXO1, EXOSC2, EXOSC8, EZH2, FAM111B, FAM133B, FAM234A, FANCA, FANCB, FANCD2, FANCG, FANCI, FANCL, FANCM, FARP2, FARSB, FBF1, FBL, FBXL18, FBXO31, FBXO5, FEN1, FGFR1, FGFR4, FIGNL1, FIRRM, FKBP4, FKBP5, FOCAD, FOXM1, FOXO3, FOXRED2, FRG1, FUBP1, FUS, G2E3, G3BP1, GAPDH, GAS2L3, GATM, GBA2, GDF11, GEMIN4, GEN1, GFOD2, GINS1, GINS2, GINS3, GINS4, GLE1, GLMN, GMNN, GMPS, GOLM1, GPAT4, GPATCH2L, GPATCH8, GPD1L, GPM6B, GPRASP1, GPS2, GRK6, GTF3C4, GTPBP3, GTSE1, GUSB, GXYLT1, H2AZ1, H2AZ2, H2BC5, HACD3, HARS1, HAUS3, HAUS6, HAUS7, HAUS8, HCFC1R1, HDAC1, HDAC3, HDHD2, HELLS, HIC2, HIP1, HJURP, HLTF, HMGA1, HMGB1, HMGB2, HMGXB4, HMMR, HNRNPA1, HNRNPA2B1, HNRNPC, HNRNPH1, HNRNPL, HNRNPM, HNRNPR, HPCAL1, HPRT1, HPS3, HSP90AA1, HSP90AB1, HSPA4L, HSPD1, ID4, IER5, IFNAR2, IFT56, ILF3, ILRUN, IMMT, INCENP, ING1, ING5, INPP4A, INTS8, IPO9, IQGAP3, ISCA2, ITFG2, ITGA10, ITGA7, JPT2, KANSL3, KAT14, KAT6A, KAT7, KIAA0586, KIAA1958, KIF11, KIF14, KIF15, KIF18A, KIF20B, KIF22, KIF23, KIF4A, KIF5C, KLHDC4, KMT5C, KNL1, KNSTRN, KNTC1, KPNA2, KPNB1, KRABD4, LAS1L, LBR, LDHB, LIG1, LMNB2, LONP2, LRPAP1, LRRC20, LRRCC1, LSG1, LSM3, LSM5, LSM6, LSM8, LSP1, LUC7L, LUC7L2, LUC7L3, LYRM9, MACROH2A1, MAD2L1, MAP2K3, MAP3K14, MAP3K5, MAPK8IP1, MAPT, MCM10, MCM3, MCM4, MCM5, MCM6, MCM7, MCM8, MDC1, MEA1, MED1, MED31, MED6, MELK, MESD, METAP1, MFAP1, MGME1, MGMT, MIS18BP1, MKI67, MMS22L, MNAT1, MNS1, MPHOSPH9, MPP1, MRE11, MRNIP, MRPL11, MRPL24, MRPL57, MRPS21, MSH2, MSH3, MSH6, MT-ND6, MT1A, MT1E, MT1M, MT2A, MTBP, MTF2, MTFP1, MTHFD1, MXD3, MYBL2, MYCBP, MYH10, MYO19, NAA16, NAE1, NASP, NAV2, NCAPD2, NCAPD3, NCAPG, NCAPG2, NCAPH, NCBP1, NCOA1, NDC1, NDC80, NDUFA2, NDUFA6, NEIL3, NEK2, NEK4, NEK9, NELFB, NEMP1, NET1, NETO2, NFIB, NGFR, NHERF1, NHP2, NIF3L1, NLGN2, NMD3, NONO, NOP58, NPAT, NPM1, NPRL2, NPTX2, NRDE2, NRGN, NRM, NSD2, NSL1, NSMCE4A, NUCKS1, NUCLEOLIN, NUDC, NUDCD3, NUDT1, NUDT10, NUDT11, NUDT12, NUDT21, NUDT6, NUF2, NUP107, NUP133, NUP188, NUP58, NUSAP1, NXF1, NXN, OBI1, ODC1, ODF2, OGA, OIP5, OLA1, ORC3, ORC4, ORC6, OSBPL6, OSGEPL1, OTUD3, OTUD6B, PA2G4, PABIR3, PAG1, PAICS, PANK2, PAQR8, PARN, PARP1, PARP2, PARP6, PAXBP1, PBK, PBRM1, PCBP3, PCF11, PCLAF, PCM1, PCNA, PCNT, PCYOX1L, PDCD7, PDE7A, PDK3, PDS5B, PDZD8, PES1, PEX1, PEX11B, PGK1, PGP, PHACTR4, PHC2, PHF19, PHF3, PHF6, PHIP, PHOSPHO2-KLHL23, PIAS3, PIF1, PIGM, PIGX, PIH1D1, PIK3C3, PIK3R3, PILRB, PINLYP, PKMYT1, PKNOX2, PLA2G15, PLEKHH2, PLK1, PLRG1, PMAIP1, PNISR, PNKP, POC1A, POLA1, POLD1, POLE, POLE3, POLG, POLQ, POLR1E, POLR2D, POLR2H, POLR2L, POLR3A, POMGNT2, POMK, POP7, PPDPF, PPM1G, PPP1CC, PPP1R8, PPP2R5D, PPP6R3, PQBP1, PRC1, PRELID3B, PREP, PRIM1, PRKACA, PRKAR2B, PRKDC, PROSER3, PRPF38A, PRPF38B, PRPF40A, PRPS2, PRPSAP1, PRR11, PRTG, PSIP1, PSMC3IP, PSMC5, PSRC1, PTBP2, PTCD3, PTGES3, PTPN18, PTPRU, PTTG1, PUS3, PYGO2, QSOX2, R3HCC1, R3HCC1L, RAB11B, RAB40C, RAD21, RAD51, RAD54L, RAD9A, RAE1, RANGRF, RBBP7, RBIS, RBL1, RBM10, RBM22, RBM26, RBM4, RBM41, RBM48, RBM6, RBM8A, RBMX, RCCD1, RDH5, RECQL4, REEP3, REEP4, RFC1, RFC2, RFC3, RFC4, RFC5, RHBDF1, RHNO1, RIF1, RMI2, RMND1, RNASEH2A, RNASEH2C, RNF144A, RNF168, RNF20, RNF26, RPA1, RPA3, RPF1, RPL22L1, RPLP1, RPS26, RRM1, RRM2, RRP1B, RRP36, RSRC1, RSRC2, RTF1, RTL8A, RUMY4, RUVBL2, SAAL1, SAE1, SAPCD2, SARM1, SASS6, SBNO1, SEMA4F, SEPTIN1, SESTD1, SETD5, SF3B3, SFMBT1, SFPQ, SFSWAP, SGO1, SGO2, SH2B3, SH3GL1, SHCBP1, SIGMAR1, SIVA1, SIX1, SKA1, SKA2, SKA3, SLC12A2, SLC20A1, SLC25A29, SLC25A44, SLC25A5, SLC26A6, SLC2A8, SLC30A3, SLC7A6OS, SLF1, SLF2, SMAD5, SMARCE1, SMC1A, SMC2, SMC3, SMC4, SMCHD1, SMG1, SMIM3, SNED1, SNRNP200, SNRNP25, SNRNP48, SNRPA, SNRPD1, SNRPE, SNW1, SNX1, SOD1, SOX13, SP4, SPA17, SPAG5, SPC24, SPC25, SPECC1L, SPIN1, SPRY4, SPSB4, SRFBP1, SRRM1, SRRM2, SRRT, SRSF10, SRSF3, SSRP1, STARD9, STK35, STK4, STMN1, STMN3, STRADB, STX17, SUGP2, SUMO2, SUN1, SUPT16H, SUV39H1, SUZ12, SVIP, SYNE2, TACC3, TADA2A, TAF15, TAF2, TAF4, TAF7, TATDN2, TBC1D16, TBCD, TCERG1, TCF12, TCF19, TCF25, TCOF1, TCP1, TFAM, TFDP1, TFPI, TGOLN2, THEM6, THOC2, THOP1, TIA1, TICRR, TIMELESS, TIMM21, TIPE1, TK1, TMEFF2, TMEM131L, TMEM177, TMEM179, TMEM39B, TMEM41A, TMEM51, TMPO, TMSB15A, TMT1B, TNFSF13B, TOP2A, TOP3A, TOPBP1, TOR1AIP2, TPGS2, TPI1, TPP2, TPR, TPRKB, TPX2, TRA2B, TRAF2, TRAIP, TRAP1, TRIM24, TRIM28, TRIM33, TRIM4, TRIM66, TRIM68, TRMT10A, TROAP, TSEN54, TSPAN5, TTC14, TTC19, TTC21B, TTF1, TTF2, TTI1, TTK, TTLL5, TUBB4B, TUBG1, TUBGCP3, TYMS, TYW2, U2SURP, UBB, UBE2C, UBE2I, UBE2O, UBE2T, UBE2V2, UBE3C, UBR7, UFD1, UHRF2, UNC45A, UNG, UPF3B, UQCC3, USP1, USP10, USP11, USP28, USP31, USP37, UTP18, VDAC3, VHL, VPS35, VPS4A, VRK1, WASHC1, WBP11, WDCP, WDFY2, WDHD1, WDR54, WDR62, WDR73, WDR76, WDR82, WNK3, WRN, WWC3, XPO7, XRCC1, XRCC2, XRCC3, XRCC5, XRN2, XTBD1, YEATS2, YEATS4, YLPM1, YPEL1, ZBTB44, ZC3H6, ZCCHC2, ZDHHC14, ZGRF1, ZKSCAN2, ZMYND19, ZNF14, ZNF141, ZNF175, ZNF195, ZNF22, ZNF26, ZNF274, ZNF292, ZNF300, ZNF318, ZNF326, ZNF354C, ZNF43, ZNF445, ZNF518A, ZNF519, ZNF562, ZNF638, ZNF721, ZNF730, ZNF791, ZNF92, ZWILCH, ZWINT
Column: jci-134-163648-s102.xlsx-Up_with_NAM-SYMBOL

Genes (85): ADAT1, ALG1, BEX1, BRSK1, C3orf70, CARD10, CASC3, CDK15, CFAP68, CLPB, COX19, CREB5, CYFIP2, DDB2, DDX23, DGKA, DRAP1, EHD1, EMC6, ERMARD, FAM162A, FAM50B, FARSB, FBXL18, FDXR, FLT4, GDPD3, GPRASP2, HBEGF, HJURP, HMGXB4, IER3, IL11, INPP4A, INTU, KAT14, KBTBD4, LIMD2, LRRC17, MAEA, MAP3K14, MAPRE2, MRPL30, MRPL42, MT1A, MYBBP1A, NABP2, NDRG4, NEFH, NELFA, NHP2, NUDT3, PDCD2L, PDZD11, PIAS1, PIK3CD, PIK3R3, PINLYP, PLEKHJ1, POLE4, PPP2R5D, PPP3CB, PRMT5, PUS3, QPRT, RFX5, RIOX1, RNF181, ROGDI, RRP1B, SDSL, SGO2, SLC38A3, SPECC1L, SURF6, THNSL1, TMEM35A, TRIM55, TRMT1L, TTF2, TTLL4, ZMAT2, ZMYND19, ZNF326, ZWILCH
Column: jci-134-163648-s102.xlsx-Up_with_PN-ENSEMBL

Genes (85): ADAT1, ALG1, ARMCX5-GPRASP2, BEX1, BRSK1, C3orf70, CARD10, CASC3, CDK15, CFAP68, CLPB, COX19, CREB5, CYFIP2, DDB2, DDX23, DGKA, DRAP1, EHD1, EMC6, ERMARD, FAM162A, FAM50B, FARSB, FBXL18, FDXR, FLT4, GDPD3, HBEGF, HJURP, HMGXB4, IER3, IL11, INPP4A, INTU, KAT14, KBTBD4, LIMD2, LRRC17, MAEA, MAP3K14, MAPRE2, MRPL30, MRPL42, MT1A, MYBBP1A, NABP2, NDRG4, NEFH, NELFA, NHP2, NUDT3, PDCD2L, PDZD11, PIAS1, PIK3CD, PIK3R3, PINLYP, PLEKHJ1, POLE4, PPP2R5D, PPP3CB, PRMT5, PUS3, QPRT, RFX5, RIOX1, RNF181, ROGDI, RRP1B, SDSL, SGO2, SLC38A3, SPECC1L, SURF6, THNSL1, TMEM35A, TRIM55, TRMT1L, TTF2, TTLL4, ZMAT2, ZMYND19, ZNF326, ZWILCH
Column: jci-134-163648-s102.xlsx-Up_with_PN-SYMBOL

Genes (1439): AAGAB, AAMP, AARS2, AASDH, AASS, AATF, ABCD3, ACBD7, ACD, ACER3, ACP1, ACYP1, ADAMTS15, ADAT1, ADISSP, AFDN, AFG3L2, AGFG2, AGO1, AHCTF1, AKR7A2, ALDH7A1, ALG6, AMZ2, ANAPC11, ANAPC4, ANGEL2, ANKFY1, ANKRD16, ANKRD26, ANKRD27, ANKRD39, ANKRD49, ANLN, AP1M1, AP1S2, AP2A1, AP2A2, AP3B2, AP3M2, AP4S1, API5, APLP1, APLP2, APMAP, AQR, AR, ARB2A, ARHGAP11A, ARHGAP19, ARHGAP22, ARHGAP33, ARHGEF26, ARIH1, ARL10, ARL2, ARL6IP1, ARL6IP6, ARMC1, ARMCX2, ARRB2, ARRDC3, ASF1B, ASMTL, ASPM, ASRGL1, ATAD2, ATAD3B, ATAD5, ATF4, ATG4C, ATP11A, ATP1B2, ATP5MC2, ATP5MC3, ATRIP, AUNIP, AURKA, AURKB, AXL, B3GNT5, BARD1, BAZ1B, BBS7, BCL2L12, BCS1L, BEX1, BEX4, BEX5, BIRC5, BLM, BLMH, BMERB1, BNC2, BRCA1, BRCA2, BRD2, BRD4, BRD8, BRD9, BRI3BP, BRICD5, BRIP1, BTG3, BUB1, BUB1B, BUB3, C14orf93, C15orf40, C18orf54, C19orf25, C1orf35, C21orf58, C4orf46, C8orf76, C8orf88, CAD, CADM1, CALM3, CAMK1, CAMK2N2, CAMLG, CAMSAP1, CANT1, CAPN2, CARD10, CARHSP1, CASC3, CASP2, CASP8AP2, CBFB, CBR4, CBX1, CBX2, CBX5, CBY1, CCDC138, CCDC14, CCDC150, CCDC152, CCDC167, CCDC18, CCDC34, CCDC77, CCNA2, CCNB1, CCNB2, CCND3, CCNE1, CCNE2, CCNF, CCNG1, CCNI, CCNQ, CCP110, CCT3, CCT6A, CD2BP2, CD320, CD44, CD59, CD63, CD82, CDAN1, CDC20, CDC25A, CDC25C, CDC42EP4, CDC45, CDC5L, CDC6, CDC7, CDCA2, CDCA3, CDCA4, CDCA5, CDCA7, CDCA7L, CDCA8, CDK1, CDK10, CDK2, CDKN3, CDT1, CEBPZ, CENATAC, CEND1, CENPE, CENPF, CENPH, CENPI, CENPK, CENPM, CENPN, CENPO, CENPQ, CENPU, CENPX, CEP128, CEP15, CEP152, CEP164, CEP19, CEP192, CEP20, CEP250, CEP290, CEP295, CEP41, CEP55, CEP57, CEP57L1, CEP68, CEP78, CEP85, CERS6, CETN3, CFAP68, CFDP1, CFL1, CHAF1A, CHAF1B, CHAMP1, CHEK1, CHERP, CHKA, CHMP1A, CHP1, CHRNA10, CHRNA5, CHTF18, CHTOP, CIP2A, CIT, CKAP2, CKAP2L, CKAP5, CKLF, CKS1B, CKS2, CLCN3, CLIP2, CLK2, CLN5, CLNS1A, CLPB, CLSPN, CMAS, CMSS1, CNFN, CNNM3, CNNM4, CNOT1, CNTLN, CNTRL, COASY, COG4, COMMD4, COPS9, COX19, COX6A1, COX7C, CPA4, CPAP, CPD, CPNE3, CPS1, CPSF3, CPSF6, CPSF7, CRAT, CREBZF, CRNKL1, CROCC, CRYZL1, CS, CSE1L, CSKMT, CSNK2A3, CSPP1, CSTF1, CSTF2T, CTCF, CTNNAL1, CTNNBIP1, CTNNBL1, CTPS1, CTSV, CWF19L2, CXXC1, CYFIP2, DACT3, DAG1, DARS1, DARS2, DAXX, DBR1, DCAF13, DCAF16, DCAF7, DCBLD2, DCTN2, DCTN3, DCTPP1, DCXR, DDB2, DDIAS, DDX20, DDX23, DDX39A, DDX46, DDX49, DDX50, DELE1, DENR, DEPDC1, DEPDC1B, DEPDC5, DGCR8, DGKQ, DGUOK, DHFR, DHODH, DHX15, DHX34, DHX40, DHX57, DHX9, DIAPH3, DIP2A, DIRAS3, DLGAP5, DLX3, DMAC2, DMAP1, DNA2, DNAJB1, DNAJC11, DNAJC9, DNMT1, DONSON, DOP1B, DPF1, DPH5, DPM2, DPYSL3, DPYSL4, DRAP1, DSCC1, DSN1, DTL, DTX3, DTYMK, DUSP6, DUT, DYNLL2, DZIP1, DZIP3, E2F1, E2F2, ECT2, EDC3, EDRF1, EEF1AKMT1, EEF1D, EFNB2, EGR1, EHD1, EID1, EIF2B2, EIF4A3, ELAC1, ELAC2, ELK3, ELOF1, ELOVL4, ELP6, EMC6, EME1, EMG1, EMSY, ENSA, ENTPD5, ENY2, EP400, EPB41L5, EPM2AIP1, EPOP, ERCC6L, ERCC6L2, ERMARD, ERP29, ESCO2, ESS2, ETFDH, ETV5, EWSR1, EXO1, EXOSC10, EXOSC2, EXOSC8, EZH2, FAHD2A, FAM111A, FAM111B, FAM133B, FAM149B1, FAM151B, FAM161A, FAM162A, FAM193A, FAM222A, FAM234A, FAM89B, FANCA, FANCB, FANCD2, FANCG, FANCI, FANCL, FANCM, FARP2, FARSB, FBF1, FBL, FBXL18, FBXO21, FBXO22, FBXO31, FBXO45, FBXO5, FCF1, FEN1, FEZ1, FGFR1, FGFR4, FH, FIBP, FIGNL1, FIRRM, FKBP4, FLAD1, FN3KRP, FNBP1, FOCAD, FOXM1, FOXO3, FOXO3B, FOXRED2, FRG1, FSD1, FUBP1, FUS, FZD3, G2E3, G3BP1, GABBR1, GAK, GAS2L3, GBA2, GDAP1, GDF11, GDPD3, GEMIN4, GEMIN5, GEN1, GET1, GFOD2, GFPT2, GGCT, GGH, GINS1, GINS2, GINS3, GINS4, GLCE, GLE1, GLO1, GLRX5, GMNN, GMPS, GNAI3, GNG4, GNPAT, GOLM1, GOT2, GPALPP1, GPAM, GPAT4, GPATCH11, GPATCH2L, GPHN, GPM6B, GPN3, GPR3, GPRASP2, GPRIN1, GPS2, GRK6, GSTP1, GTF3C4, GTF3C5, GTPBP3, GTSE1, GUSB, GXYLT1, H2AC11, H2AZ1, H2AZ2, H2BC5, H3-3B, HACD3, HACL1, HAT1, HAUS3, HAUS5, HAUS6, HAUS7, HAUS8, HCFC1R1, HDAC1, HDAC3, HDHD2, HEATR1, HELLS, HEYL, HHEX, HIC2, HIF1AN, HIP1, HIRIP3, HJURP, HLTF, HMG20B, HMGA1, HMGB1, HMGB2, HMGN1, HMGXB4, HMMR, HMOX2, HNRNPA1, HNRNPA2B1, HNRNPA3, HNRNPC, HNRNPH1, HNRNPL, HNRNPM, HPCAL1, HPRT1, HPS3, HSP90AA1, HSP90AB1, HSPA12A, HSPA4L, HSPD1, ICE1, ICE2, ID4, IDH3B, IER5, IFRD2, IFT172, IFT46, IFT56, IFT88, IGHMBP2, IL17RD, ILF2, ILF3, ILKAP, IMMT, IMPDH2, INA, INCENP, ING1, ING5, INKA2, INPP4A, INTS13, INTS7, INTS8, IP6K2, IPO7, IPO9, IQGAP3, IRF3, ISCA2, ITFG2, ITGB3BP, JPT2, KAT14, KAT6A, KAT7, KAT8, KBTBD8, KCNC1, KDM2B, KHDRBS3, KIAA0586, KIAA1958, KIF11, KIF14, KIF15, KIF18A, KIF18B, KIF20B, KIF22, KIF23, KIF2C, KIF3A, KIF4A, KIF5C, KLHDC4, KLHL8, KMT5C, KNL1, KNOP1, KNSTRN, KPNA2, KPNB1, KRABD4, KXD1, L3MBTL2, LAGE3, LARS2, LAS1L, LASP1NB, LBR, LDHB, LEF1, LETMD1, LGALS1, LIAS, LIG1, LIN54, LIN7C, LMNB2, LONP2, LOXL2, LPCAT1, LRPAP1, LRPPRC, LRR1, LRRC20, LRRC69, LRRCC1, LSG1, LSM2, LSM3, LSM5, LSM8, LTA4H, LUC7L, LUC7L3, LYPLAL1, LYRM7, LYRM9, MACROH2A1, MAD2L1, MAD2L2, MAN1A1, MAP10, MAP2K3, MAP3K14, MAPK8IP1, MAPRE2, MAPT, MARCKSL1, MARK3, MBD4, MCL1, MCM10, MCM2, MCM3, MCM4, MCM5, MCM6, MCM7, MCM8, MDC1, MEA1, MED1, MED24, MED26, MED31, MELK, MEN1, MERTK, MESD, METAP1, METTL14, METTL16, MFAP1, MFSD2B, MGME1, MICU2, MIDN, MIEF1, MINPP1, MIS18A, MIS18BP1, MKI67, MMS22L, MNS1, MPHOSPH9, MPP1, MPP2, MRE11, MRNIP, MRPL11, MRPL22, MRPL24, MRPL27, MRPL30, MRPL42, MRPL45, MRPL51, MRPS10, MRPS2, MRPS21, MRPS22, MRPS26, MRPS27, MRPS33, MRTO4, MSH2, MSH3, MSH5, MSH6, MT1A, MT1E, MT1F, MT1G, MT2A, MTCH1, MTERF3, MTF2, MTFP1, MTHFD1, MTHFSD, MTM1, MTRES1, MXD3, MYBL1, MYBL2, MYCBP, MYH10, MYLIP, NAA38, NABP2, NAE1, NARF, NASP, NAV2, NAXE, NBPF1, NCAPD2, NCAPD3, NCAPG, NCAPG2, NCAPH, NCBP2, NCKIPSD, NDC1, NDC80, NDE1, NDUFA2, NDUFA6, NDUFB8, NECTIN1, NEDD1, NEIL3, NEK2, NEK4, NEK9, NELFB, NENF, NET1, NETO2, NGDN, NHEJ1, NHERF1, NHP2, NIF3L1, NIPSNAP2, NKRF, NLGN2, NMD3, NMT2, NOB1, NOL11, NONO, NOP58, NOPCHAP1, NOSIP, NPAT, NPM1, NPRL2, NPTX2, NR2C2AP, NRDE2, NRGN, NRIP3, NRM, NSD2, NSL1, NSMCE4A, NSUN6, NT5DC2, NUBP2, NUCKS1, NUCLEOLIN, NUDC, NUDCD3, NUDT1, NUDT10, NUDT11, NUDT12, NUDT21, NUF2, NUP107, NUP133, NUP155, NUP188, NUP205, NUP214, NUP50, NUP62, NXF1, NXN, OBI1, ODC1, ODF2, OGA, OGFOD3, OIP5, OLA1, ORAI1, ORC3, ORC6, OSBPL6, OTUD3, OTULIN, PA2G4, PABIR1, PABIR2, PABIR3, PABPC1L, PAG1, PAICS, PAK1, PAQR3, PAQR8, PARN, PARP2, PARPBP, PASK, PAXBP1, PAXIP1, PBK, PCBP3, PCF11, PCLAF, PCNA, PCNP, PCNT, PDCD7, PDK3, PDRG1, PDS5B, PDSS2, PDZD8, PELP1, PES1, PEX1, PEX11B, PGAM5, PGM2L1, PGP, PHACTR4, PHC2, PHF19, PHF6, PHIP, PHKG2, PHPT1, PHTF2, PI4K2B, PIAS1, PIAS3, PIF1, PIGF, PIGM, PIGX, PIH1D1, PIK3CD, PIK3R3, PIM2, PIN4, PINLYP, PITRM1, PKMYT1, PKNOX2, PLA2G15, PLCB3, PLD2, PLEKHG3, PLEKHH2, PLGRKT, PLK1, PLK4, PLRG1, PMAIP1, PMM1, PNKP, PNRC2, POC1A, POLB, POLD3, POLE, POLE3, POLE4, POLG, POLN, POLQ, POLR1E, POLR2D, POLR2H, POLR2L, POLR3A, POLR3E, POLR3K, POMGNT2, POMK, POP5, POP7, PPDPF, PPID, PPIE, PPIH, PPM1G, PPP1CC, PPP1R13B, PPP1R8, PPP2R5D, PPP6R3, PRAF2, PRC1, PREP, PRIM1, PRIMPOL, PRKAR2B, PRKD2, PRKD3, PRPF19, PRPF4, PRPF6, PRPS2, PRPSAP1, PRR11, PRTG, PSIP1, PSMC3IP, PSMC5, PSRC1, PTBP1, PTGES3, PTMA, PTPRN, PTPRU, PTTG1, PUS3, PYGO2, QSOX2, RAB11B, RAB35, RAB3IP, RAB8B, RAD18, RAD51, RAD51AP1, RAD54B, RAD54L, RAD9A, RAE1, RALGAPB, RAN, RANGAP1, RANGRF, RAP2B, RBBP6, RBBP7, RBIS, RBL1, RBM10, RBM14, RBM15, RBM22, RBM26, RBM4, RBM48, RBM8A, RBMX, RBMX2, RBSN, RCC1, RCCD1, RDH5, RECQL4, REEP4, RETREG2, RFC1, RFC2, RFC3, RFC4, RFC5, RFWD3, RGS10, RGS17, RHBDD1, RHBDF1, RHNO1, RIF1, RMI1, RMI2, RNASEH2A, RNASEH2B, RNASEH2C, RNF114, RNF144A, RNF168, RNF20, RNF26, RNF34, RNF40, ROBO1, RPA1, RPA2, RPA3, RPAP1, RPF1, RPL22L1, RPL36, RPL39L, RPL7A, RPL8, RPP40, RPS2, RPS20, RPS5, RPS6KA1, RPSA, RPUSD1, RPUSD3, RRM1, RRM2, RRP1B, RRP36, RSAD1, RSKR, RSRC1, RTF1, RTL8A, RUMY4, RUSC1, RUVBL1, RUVBL2, S1PR3, SAAL1, SACK1D, SAE1, SAP130, SAP30L, SAPCD2, SARM1, SASS6, SBNO1, SCML2, SDR39U1, SEMA4C, SEPTIN1, SERTAD1, SESN2, SETD1A, SF3A1, SF3B2, SF3B3, SFMBT1, SFPQ, SGO1, SGO2, SH2B3, SH3BGRL3, SH3GL1, SHCBP1, SIGMAR1, SIN3A, SIVA1, SIX1, SKA1, SKA2, SKA3, SLC18B1, SLC20A1, SLC22A17, SLC25A17, SLC25A28, SLC25A29, SLC25A39, SLC25A44, SLC25A5, SLC26A6, SLC2A8, SLC30A3, SLC35E4, SLC38A3, SLC5A3, SLC7A6OS, SLF1, SLF2, SLX4IP, SMAD5, SMARCE1, SMC1A, SMC2, SMC3, SMC4, SMCHD1, SMG1, SMG9, SMIM29, SMIM3, SMS, SNAPC4, SNAPIN, SNED1, SNRNP200, SNRNP25, SNRNP48, SNRPA, SNRPB, SNRPC, SNRPD1, SNRPD2, SNRPE, SNTB2, SNX1, SOD1, SOX13, SP4, SPA17, SPAG16, SPAG5, SPAG7, SPATA33, SPC24, SPC25, SPDL1, SPECC1L, SPG7, SPIN1, SPOP, SPSB4, SPTLC3, SRD5A3, SRM, SRPK1, SRRM2, SRRT, SRSF10, SSRP1, STAMBP, STARD9, STIL, STK35, STK4, STMN1, STMN3, STRADA, STX17, STX1A, STXBP1, SUFU, SUGP2, SUMO2, SUPT16H, SURF6, SUV39H1, SUZ12, SVIP, SYN1, SYNE2, SYNM, SZRD1, TAB1, TACC3, TAF1C, TAF2, TAF3, TAF4, TAF6, TAMM41, TAS2R4, TATDN2, TBCD, TCERG1, TCF19, TCF3, TCOF1, TCP1, TCTN3, TDP1, TECPR2, TEDC2, TEX30, TFAM, TFDP1, TFPI, TGOLN2, THAP3, THEM6, THNSL1, THOC2, THOC5, THOP1, THYN1, TIA1, TICRR, TIMELESS, TIMM21, TIPE1, TIPIN, TK1, TKFC, TLN2, TMBIM6, TMED8, TMEFF2, TMEM106C, TMEM107, TMEM131L, TMEM143, TMEM14B, TMEM177, TMEM179, TMEM18, TMEM203, TMEM234, TMEM237, TMEM258, TMEM35A, TMEM39B, TMEM41A, TMEM51, TMEM79, TMEM91, TMPO, TMSB15A, TMT1B, TNFRSF10B, TNIP2, TOMM22, TOMM34, TOP1MT, TOP2A, TOP3A, TOPBP1, TOR1AIP2, TOR1B, TOR3A, TPGS2, TPI1, TPR, TPRKB, TPX2, TRA2B, TRAF2, TRAIP, TRAP1, TRIM28, TRIM33, TRIM4, TRIM66, TRIM68, TRIM9, TRMT112, TRMT1L, TRMU, TRO, TROAP, TSLIG3B, TSPAN5, TSPAN6, TSPYL1, TSR2, TTC19, TTC21B, TTC31, TTF1, TTF2, TTI1, TTK, TTL, TTLL12, TTLL5, TUBB4B, TUBG1, TUBG2, TUBGCP5, TXNDC17, TYMS, UBA2, UBA6, UBAC1, UBB, UBE2C, UBE2I, UBE2L3, UBE2O, UBE2T, UBE2V2, UBE4A, UBL7, UBLCP1, UBR7, UBXN7, UCK1, UFD1, UHRF2, UNC119, UNC119B, UNC45A, UNG, UPF3B, UQCC2, UQCRH, USB1, USP1, USP11, USP22, USP28, USP31, USP37, USP49, VEGFA, VGF, VHL, VKORC1, VOPP1, VPS35, VPS45, VPS4A, VRK1, VRK3, WBP11, WDCP, WDHD1, WDR54, WDR6, WDR62, WDR73, WDR76, WDR82, WDR90, WFS1, WNK3, WRAP53, WWC3, XPC, XPO1, XPO5, XPO7, XRCC1, XRCC2, XRCC3, XRCC5, XRCC6, XTBD1, YEATS2, YEATS4, YLPM1, YPEL1, ZBTB11, ZBTB21, ZBTB44, ZC3H14, ZC3H6, ZC3H8, ZCCHC2, ZDHHC14, ZDHHC22, ZDHHC24, ZDHHC6, ZFP62, ZFP69B, ZFP90, ZGRF1, ZHX1-C8orf76, ZMAT2, ZMIZ2, ZMYM1, ZMYND19, ZNF141, ZNF175, ZNF184, ZNF207, ZNF22, ZNF292, ZNF300, ZNF318, ZNF326, ZNF346, ZNF354C, ZNF420, ZNF43, ZNF445, ZNF473, ZNF492, ZNF507, ZNF511, ZNF518A, ZNF519, ZNF560, ZNF638, ZNF675, ZNF678, ZNF692, ZNF695, ZNF71, ZNF718, ZNF730, ZNF74, ZNF775, ZNF92, ZSCAN2, ZSCAN23, ZWILCH, ZWINT
Column: jci-134-163648-s102.xlsx-Up_with_NAMPN-ENSEMBL

Paper: PMC11645154 (part 1 of 4)
